Paper: PMC4648562
Gene lists read by software from the paper's tables and supplementary files (Rummagene). Names were converted to human gene symbols, whatever the organism studied; row order is not kept.

Column: v1.xml-Extended_Data_Table_2-Increased_expression
Genes (41): MTOR, CDH3, ESR2, ITGA6, TGFBR2, TGFB1, SOX2, MAX, BCL2L1, NTRK2, AR, TWIST1, JAG1, THY1, ESR1, NOTCH4, TP73, VEGFD, CDKN1B, BMI1, TP63, ACTA2, BCL2, PGR, DAND5, LGR5, TGFB2, TP53, EPHA4, KRT5, SKP2, TGFBR3, POU5F1, MYCN, IGFBP6, SNAI2, NOTCH3, MME, WNT2, CXCL12, CHEK1
